Paper: PMC12717633
Source: Rummagene, which extracts columns of genes from supplementary tables. Genes are given as human symbols even where the study used another organism, and not in the table's order.

Column: BOC-117-e70047-s001.docx-2-Unnamed_0
Genes (10): CD63, CD81, CD9, GYPA, ITGA2B, KDR, MMP9, PECAM1, TSG101, VCAM1
